Gene lists read by software from the paper's tables and supplementary files (Rummagene). Names were converted to human gene symbols, whatever the organism studied; row order is not kept.

Genes (5): CDHR2, CDHR5, GAPDH, NHERF1, USH1C
Column: mbc-35-ar36-s001.pdf-5-Unnamed_1; mbc-35-ar36-s001.pdf-5-Unnamed_3

Paper: PMC10916864
